Paper: PMC5364645
Gene lists read by software from the paper's tables and supplementary files (Rummagene). Names were converted to human gene symbols, whatever the organism studied; row order is not kept.

Column: 12859_2017_Article_1576.nxml--ESPACE
Caption: The SPACE method estimated 234 edges between 114 genes and the ESPACE method found 2**7**  Hub genes from the estimated graphs using the SPACE and ESPACE methodsGeneAURKANKX2-1RRM2CYP2B7P1GPR116SFTPBHOPHSD17B6PRC1TFF1C1orf116CD302FMO5UBE2CAPCCDKN3TPX2
Genes (11): ADGRF5, C1orf116, CD302, FMO5, HSD17B6, NKX2-1, PRC1, RRM2, SFTPB, TFF1, TPX2

Column: 12859_2017_Article_1576.nxml--Unnamed_4
Genes (12): ADGRF5, C1orf116, CD302, FMO5, HSD17B6, NKX2-1, PRC1, RRM2, SFTPB, TFF1, TPX2, UBE2C
